Paper: PMC9538653
Gene lists read by software from the paper's tables and supplementary files (Rummagene). Names were converted to human gene symbols, whatever the organism studied; row order is not kept.

Column: fmed-09-973025.nxml--Unnamed_0
Genes (5): CCL2, CXCL10, IL10, IL6, VEGFA
